Gene lists read by software from the paper's tables and supplementary files (Rummagene). Names were converted to human gene symbols, whatever the organism studied; row order is not kept.

Genes (79): AGRN, APOBEC3A, ATF3, BATF2, BIRC5, BST2, C2, CCL2, CCR1, CDT1, CMPK2, CXCL10, DDX60, DDX60L, DHX58, DTX3L, EIF2AK2, EPSTI1, FPR3, GBP1, GBP3, GBP5, HELZ2, HERC5, HERC6, IFI16, IFI27, IFI35, IFI44, IFI44L, IFI6, IFIH1, IFIT1, IFIT2, IFIT3, IFIT5, IFITM1, IRF7, ISG15, JUP, KCTD14, KLHDC7B, LAMP3, LY6E, MX1, MX2, MZB1, OAS1, OAS2, OAS3, OASL, PARP10, PARP12, PARP14, PARP9, PLSCR1, PML, RIGI, RSAD2, SAMD4A, SAMD9L, SERPING1, SIGLEC1, SLFN13, SPATS2L, STAT1, STAT2, TLR3, TLR7, TNFRSF17, TNFSF13B, TOR1B, TRIM22, UBE2L6, UNC93B1, USP18, XAF1, ZBP1, ZCCHC2
Column: mmc1.docx-0-Human_Gene_Symbol

Paper: PMC11424963
